Paper: PMC11829096
Gene lists read by software from the paper's tables and supplementary files (Rummagene). Names were converted to human gene symbols, whatever the organism studied; row order is not kept.

Column: main.nxml-Table_1-Gene_symbol
Genes (22): ALDH1A1 BAZ2B CA2 CBFB CBR1 ENPP2 FGF1 FOLH1 KCNA2 LPAR1 LSS MYLK NPC1 P2RX7 PIN1 PLA2G4C PMP22 QDPR RASGRP3 S100B S1PR5 YES1
